Gene lists read by software from the paper's tables and supplementary files (Rummagene). Names were converted to human gene symbols, whatever the organism studied; row order is not kept.

Genes (1727): CYTH1 RIOK2 STIP1 AKAP13 METTL16 TUFT1 CEBPB TPR H2BC11 FXR2 TBPL1 HSPA4 TMED5 KCNJ14 AEN BRD8 PUM2 HAPSTR1 GTF2F2 FAM3C CCDC174 ASXL2 MIEF1 ARID5B WDR75 MAP4K5 ANXA5 SERTAD3 DYNC1LI2 KRT18 ZBTB43 MT-ATP8 DHX9 CGRRF1 CDV3 REL MED6 TNPO2 UVRAG AGO2 EEA1 BAG4 FOSL2 RPS7 TCF12 NMD3 TAF1D REV3L GNA13 NOLC1 PFKP VCPKMT YOD1 ACTN1 AGO3 IER3 NUP214 ZNF562 USP16 KCMF1 C2orf42 COA6 DORIP1 FBXL3 RRM2 CDC5L GOSR2 HES1 ZCCHC10 RWDD1 RPS6KC1 CAVIN1 ROCK2 CRIP1 SIAH1 TASP1 IPO7 IGF2BP1 TXNL4B ATF1 ZNF778 CLIP1 MRPS30 MED13 GRWD1 RNF7 MAPK1IP1L ZNF7 TANC2 FAM53C DBF4 BMAL1 ARL13B MAFK ZC3H7A CLDN12 TYW3 NFKBIZ SPRTN MYNN SCFD1 RNF169 DNAJC12 METTL18 ZHX1 NOC3L SFPQ BCAP29 HSPH1 SH3RF1 XRN2 POLR3D TUBA1C ZNF227 ZNF675 RARS1 AGGF1 GPX2 HMGB3 PPTC7 MRPS10 GATAD2B SESN2 EIF3A HCFC2 CSNK1A1 PIK3C2A RP9 MOCS3 KIN AKAP9 KIAA0753 GON4L ITPRID2 AGR2 AP1G1 SUPV3L1 AKR1B10 HAUS2 BCLAF1 ZNF350 HERC4 KRT8 UBP1 NKX3-1 ZBED8L VIM CYSTM1 ARRDC3 IFNGR1 POU2F1 FSAF1 PRKAA2 TRIM37 SPART MORF4L2 BRAP EFL1 VCF1 KDM5B UQCC6 COIL LYRM2 DSE TMEM156 DUSP10 H1-2 CSNK2A3 NKIRAS1 TNPO3 BOD1L1 BAG2 PER2 TLE4 RLIM EIF3M CHD9 RUNDC1 ELOA EEF1A1 ATP6V1C1 HSPA14 MT-CO3 FUBP3 THRAP3 BIRC3 IL6ST SNAP29 STK17A PDCD7 SLC12A6 ADNP2 USP38 RSL1D1 PRKAB1 TAF7 SUPT16H NDUFV3 DKK1 KLHL15 DFFA TOP2A NME1 CCNL1 YIPF5 POLR3F NXF1 ZNF587 ARCN1 AASDHPPT RBPJ E2F6 SURF6 UBE2W KIAA1586 IFITM2 CSGALNACT2 ATP13A3 HDIP1 UBE2J2 MDM4 SDHAF1 PRPF40A ATF7IP DPM1 PTEN MRPL33 FRS2 RSRC2 GTF3C4 SEC31A CWC22 RPL3 C1GALT1 CLK1 DDX20 NSRP1 AFTPH HYOU1 SLC38A1 LYSMD3 ARL2BP ZRANB1 UTP11 CCDC112 TSLIG2 MCFD2 NUPR1 GAPVD1 KIF5B SDAD1 TET2 MITF ESF1 ZCCHC7 ZNF217 PLEKHA1 DHX8 CNN3 MT2A UBE2G1 FADS2 FGL1 CHMP2B RPF2 RWDD4 UBE2N SUCO UBE2E1 TMEM181 HSPA13 CRY1 RCOR3 AIMP1 INO80D SQSTM1 TVP23B DDX27 CTDSPL2 PPP1R12A NAT9 COQ10B PFN1 FLCN ZEB2 ETF1 RNF216 DCUN1D3 SEC24A CEP290 CXCL2 ZNF75A USP12 RBAK MAFG HBS1L LTN1 ZKSCAN5 RND3 DDX21 SPAG9 PRPF4 TM2D3 PCF11 UBC NDUFA5 PMM2 PHRF1 UBE3A PLK2 IER2 LAMTOR3 RNASEH1 PRPF38A UTP6 RRP12 DNAH14 FRMD6 RIPK2 GNG11 DRAP1 ZBTB11 SMURF1 PPP1R9A NSD1 FNBP4 MARCKS CAMK2N1 SAFB TUT7 GAN MGA HJURP MARCHF7 BAAT VBP1 KRT19 TUT1 NR0B1 USP10 CCDC59 RNF141 C1R RRAS2 ADPRM EDN1 U2SURP MYSM1 PPP4R3A MIER1 TAX1BP1 HEATR1 CANX RCN1 GTPBP8 ADAM17 ALDH1A1 ARHGAP21 AQR PNRC2 ELL2 PRDM4 HDGF NOL8 MSANTD4 ISG20L2 RNPS1 SETD5 TMEM138 SMU1 FER PI4K2A VHL TSPYL2 PSMC4 NFRKB MMADHC TNFAIP2 RBM25 ZNF639 SLC35E1 IP6K1 MAPK8 ALG2 RNF4 GNL3 ATOSA RPS6KB2 SERP1 TYMS SIRT1 TNKS2 SWAP70 ABLIM1 TLK1 PPP2R2A LBH NR1D2 DDX3Y C1orf174 GXYLT1 TRIB1 PTPN14 ELK4 USP47 HSP90AA1 RPL29 FAM13B CBL WDR3 DDX52 G2E3 NEXN ZNF283 MT-ND4L ARL14EP PCID2 BROX TMEM38B IFT57 WRN TAF4B ATG12 BIRC6 MTF1 APTX ZNF274 TUBB LATS1 ERCC6L2 NAA35 MED9 ITPRIPL2 ID1 SYNRG NRBF2 C1D TUBB4B UBL3 N4BP1 ZNF106 PPP1R8 SCML2 SAP18 EIF1AD MAP4K3 ABRAXAS2 SUPT20H PIM3 STAG1 PANK2 MTRR SBDS STARD3NL LARP4B TRIM59 CIRBP NFE2L2 C6orf141 FEM1B COXFA4L3 GRPEL1 ARHGAP12 TOX4 FKBP14 SAMD8 HMGCL TES MAP1B CCT2 SMCHD1 WASHC4 XIAP SELENOS PTTG1 NOP56 DCAF12 SYF2 TMEM209 DNTTIP2 UTP23 HYCC2 ZNF451 DHX36 NEDD4 LARP4 PUM1 DNAJC3 SNRPD1 NSMCE2 NFKBIB GADD45A RCHY1 CNTN1 FAM13A ALKBH1 CYB5B RPL21 CREB1 MIA3 CEBPG RPL22L1 EVI5 PGGT1B TTC1 DDX50 TMX2 TSC1 FOXJ3 ZSWIM8 ZNF614 SENP5 PARD6B VIRMA TOPORS DIO2 RSL24D1 ATAD1 MTFMT ZNF543 CHUK GSPT2 PAPOLA RAB3GAP2 PLAU PNO1 RBM22 MT-ATP6 RIOX2 RPL26 MED1 WDR20 KATNBL1 ARFGAP2 NCOA3 FBXO11 TRAP1 ICE1 LYAR POLR2D KDM2A TMEM39A DDIT3 GCFC2 COPS2 UBB ZNF655 OAZ1 ZNF84 TPD52L1 TULP4 MIOS PPIG TBC1D23 CIRSR BRAF DUSP12 STK17B LRIF1 RBSN PSMD11 KLF6 FAF2 CALU ZFR ATG14 KRABD4 GEM CD81 RNF10 KIF21A AXL MANF MRPL1 RRN3 ZBTB21 SON PRRC2B ZNF264 VEZT PTGES CCDC186 ACTG1 TSLIG3A TRAPPC6B AHR RAD18 AKR1B1 LINS1 RO60 CENPF CRNKL1 PHF20 ENAH GTF2B IFRD1 ZNF461 SACS WWTR1 MRPL51 DCP2 ZBTB6 C2orf69 KLHL20 FEM1C ATL2 TOGARAM1 NUDT4 ZBTB40 SLC3A2 YKT6 TIMM10B GGA3 KMT2E FAHD1 USP34 TIMM9 RUNX1 OGFRL1 RMP64 SDHAF2 ZFP30 WAPL ARFIP1 UBE2D3 ANXA4 RRS1 GLS SMIM14 ATMIN WDR45B ARL5B NDRG4 KPNA4 NDEL1 TAF2 CREB3L2 TANK BRD4 HECTD4 DICER1 BTG1 ARFGEF2 RPL17 CCDC47 CEBPZ RNF139 GPATCH8 ZNF550 RNF19A SLK GOLT1B CSRNP1 SENP6 ZNF557 MYH9 ZKSCAN1 PDCD5 RASEF IRGQ POLR1F ZBED4 COG3 SMIM30 SMURF2 ZNF473 PNRC1 SAP30BP RBM28 COX19 KAT6A ATG5 DDX18 LRRC59 DGKE ELF2 STXBP4 FICD PPIL4 CREBBP CCT8 LYST TIGD2 PMP22 RSPRY1 PGAM5 TGM2 CTR9 USP3 ZNF195 WDR36 CDC37L1 ANKRD1 BASP1 DR1 FYTTD1 SDE2 FDXR RPL22 EIF3B RPP25L PARP6 B3GNT5 TNFRSF12A STK35 LGALS3 FBXO45 YTHDF3 KANSL1 BNIP2 SETX GAS2L3 SF3B6 OSBP ZNF286A ZFX KIAA1143 RNMT ZNF567 PSMB3 MEGF9 DNAJC1 NSD3 CCNT2 GIGYF2 TXLNG MT-CO2 WASL GLRX FNDC3A PIK3C3 CSPP1 WHAMM SLAIN2 AK6 RBM10 EIF2S1 C17orf58 GALNT7 NCK1 LIF C1orf52 RBBP8 BMP2K WSB1 CLDN1 AFG3L2 CWC15 TMCO1 WEE1 CYB5A GOLGB1 HSPA1B PAK1IP1 NUFIP2 SMG1 HECTD1 NCBP3 NIFK NAA16 NVL SLC30A1 NUP98 BMAL2 CHD1 DMTF1 MTRF1L LUZP1 SAR1B LCOR SMIM15 BTBD7 AKR1C2 DCBLD2 SNX11 WAC RAB22A UBA6 STAMBP ZNF462 UGCG RNF181 RPS25 KCTD5 PA2G4 GPBP1 TMED2 CSNK2A1 PAIP2 CHRAC1 RCOR1 MTHFD2 PPP1R15A TFAM MTERF1 KLHL9 GNL3L PTGS2 ZNF22 PLOD2 TRMT10C BOD1 STAM SPHK1 PPP4R2 S100A4 RBM33 CRLS1 RNF38 DNAJC27 TAF11 CEP20 CRELD2 PRKAB2 SAMD4A MPHOSPH10 PTK2 COL7A1 SLC25A38 PPP1R10 ACBD3 XRRA1 TOR1AIP1 CKAP2 UBLCP1 TAF13 CHD8 RIOK1 BIRC5 LRRC47 RGS9 USP36 TENT5A C8orf33 TNRC6A CCDC25 N4BP2L2 TIMM21 GOLGA3 VPS53 ITM2B KYNU MRPL21 MEF2A SNRPB CCNT1 EREG PIKFYVE TTC3 RNGTT VPS37A TARS1 PCNA TMEM208 PHACTR4 DIABLO TMEM70 UBR1 CCN1 EPHX1 UAP1 ACIN1 RNF111 LACTB2 HSPA5 TUT4 HCFC1R1 MT-ND5 ITSN2 NIPBL DIS3 TPP2 SKIC3 EXOC8 ZNF654 ARID2 PPAT TBX3 JMJD6 TNFRSF10D SPEN CDC27 EPG5 ODC1 DNAJC25 AMMECR1 RNF34 RBM17 RBM27 ATF6 ZSCAN21 EIF5 DDX10 RAB34 BTBD10 MPC2 ANP32B C9orf72 SUPT6H PRKRIP1 MRPS31 NUP58 BAZ1B PUS3 TNIP1 OTUD4 TSC22D2 GFPT1 ACTB SLC30A7 CHD7 MARK3 ATG4A CCNJ MKI67 FNIP1 TGFBI HRH1 MBP ANXA2 MAP9 CCDC117 DNAJC2 SNW1 FXYD2 RANBP6 EPHB2 GTF2H3 C3 DHX29 TOR1AIP2 PPID IPMK TESC MCPH1 ARMC1 WIPF2 ARIH1 RAB5A APC SEC23IP DTX2 SEC63 CRCP ISG20 CCDC50 ZMYM5 KRT7 ALG5 ZC3H13 SMNDC1 SLC25A37 RAB9A NEDD4L TIFA FAM133B RALGAPB TRA2B RPL6 RNF138 IBTK RPL41 MIB1 PDHX DCP1A KBTBD6 CCDC66 WBP11 TOB2 NUDT21 UPF2 JMJD1C AVL9 TAF12 SPOP CEP350 C3orf38 CITED2 PHF21A MTMR9 CEP95 SAV1 LIG4 LPIN2 CYLD KIF1B TRIP11 ZNF148 GTF2A2 BRF2 WDR26 TRIM28 PNPLA8 SRSF5 DDX24 TRPM7 GPATCH2 ERCC4 TLK2 TTF1 PUM3 SEC23B PDRG1 HMGA1 PRMT1 ATXN1L RAB21 TRAM1 PLEC SSRP1 FBXO30 DUSP1 THUMPD2 SRRM1 MIS12 SCD TNRC6B SGMS1 SSR3 TRIP4 CCDC43 MPC1 DDX6 SNRPF PJA2 PGM3 RIT1 LTBR VRK2 ASH1L SCAF4 ENO3 PEG10 DNAJC24 ATR AREG NUP160 NAA25 NOL11 PAK1 RPS15A PRPF3 ZBTB35 GABPB1 DDI2 RBM18 FNTA USP15 SEMA3C NAA50 RBBP5 ZZEF1 NET1 VPS4B NIP7 SRPRA MNAT1 HERC1 RAB11FIP1 SUZ12 KMT2C TIMM50 DCAF5 PAFAH1B1 CCNH RPP38 INTS12 ABCE1 TBK1 FOXP1 GOLGA5 HERPUD1 SLC7A5 BAG5 TRIP12 FADS1 SNAPC1 ARRDC4 ZNF181 TRIM23 PITPNB SFSWAP MPHOSPH6 NAV2 SPATA2 GRPEL2 CHMP4C TPX2 ALDH3B1 CSTF1 ZNF721 RPL10 TOP1 RBM48 CDC73 CDK7 TUBD1 RPL7L1 SLFN5 RPS18 RPAP2 NFKBIA MIGA1 FGFR1OP2 S100A10 RAB3GAP1 RFC1 DUSP11 ANKRD12 CXCL8 MRPS5 PDZK1IP1 TASOR2 OSGIN2 ZEB1 CD24 TET3 CYCS TSPYL1 DDX46 HSPA9 FNIP2 CFLAR SINHCAF RPSA AFF4 DERL2 ABL2 SLC25A33 GLUL TMEM87A CEP85L THOC2 KAT7 ANKRD17 ZNF12 SOD2 AKAP12 MRPL45 BRD2 SLC25A32 GBF1 BACH1 TSR1 AKR1C1 MAD2L1BP TMEM263 H3-3B AIRIM CDC25B CREM OXSR1 LUC7L DNAJB9 EPC1 DIMT1 FBXW11 NAA30 CDK6 HUWE1 STC2 ZNF621 MYCBP2 TMEM183A SNX13 RBM12 RAD17 B3GNT2 MT-ND1 IRAK2 C3orf52 TDG CCL2 AKAP10 GPATCH11 CGAS NBPF19 GOSR1 NAV3 ZC3H12A CEP295 CNOT4 TMSB4X MCL1 ASNSD1 AKR1B15 ATF2 GLRX2 STRN3 ELP3 USP46 LATS2 SRGAP1 BBX EIF2AK3 SMC5 NCOA4 HPGD GTF3C3 CLPX BLZF1 DDX3X NR4A1 RCAN1 COL4A6 TMED9 PPP1R2 AKIRIN1 USB1 RPIA IFIT5 COTL1 GTPBP4 FERMT2 LSM14A RDX ID2 YY1 RPL23A FAN1 MAK16 TERF2IP SENP2 RAB18 TCEAL1 PALB2 OSBPL8 PHF20L1 LRPPRC PAPOLG IPPK FBL CHP1 PKN2 ZNF432 NEMF JPT1 RLF TNFAIP3 YTHDF2 MAP3K13 C1S BRD1 DUSP16 NUCLEOLIN ZNF669 MECP2 FKBP4 ATAD2B IL11 UBR2 CCAR1 UPF3B RC3H1 KLF10 UBE2B ZNF280D TGDS NOL9 RBBP6 FIP1L1 TRIO C9orf85 HSF2 BAZ1A ARMCX5 ETAA1 RAD54L2 NIPA2 RNF114 UGDH AKAP11 BDP1 AKAP8L MRPL18 GOLGA1 HSPA1A HAUS6 RAI14 KLHL21 AAK1 PRPF39 FNDC3B SREK1IP1 PPIA SNRPB2 UTP14A DDX42 CLDN2 LIFR IKZF5 EIF4A2 PHF5A DCTN5 BECN1 FAM24B NOP2 SGK1 HIVEP2 YME1L1 LSG1 PLPP5 ZNF263 SLC25A25 KDM6A MAP1LC3B DGUOK UBN1 ATRX PMS1 ZNF26 TYW1 KIDINS220 SLU7 CHMP5 KIAA1217 FN1 CTNNAL1 SLC30A5 DNAJA2 FLNA POLR2A ZNF331 GTPBP10 DNAJB11 CHFR ASB7 IGHMBP2 HSP90B1 ERLEC1 CASP7 ITCH ZNF292 ESCO1 GPATCH2L NDUFAF8 ELF1 JUN SCAF11 IL32 INIP RBM39 POLR1C BTF3L4 MAP7 MORC3 SPTY2D1 SIKE1 SERTAD1 NOL10 CAMLG TGS1 ZNF502 MRPL49 OTUD7B POLK ODR4 TRNT1 MAP2K3 PTPN11 GTF2H1 PRR14L PLEKHM1 EXOC5 ARID4A ALS2 RGS2 AHCTF1 CNST MXD1 NME2 TARS3 PNPT1 ARID4B HSP90AB1 ATP6V1G1 ZNF146 RANBP2 ZCCHC9 CLK4 ZNF281 ATG101 ZNF800 QTRT2 YTHDC1 ZC3H15 DST CLINT1 CIAPIN1 DENND5A OFD1 RPL18A SAR1A VEGFA GPN2 KHNYN TAOK1 PURB MDN1 IDS LARP1B TMEM170A RNF168 WDR53 GMFB SDCBP PMEPA1 ANKRD49 MOSMO RNF6 NABP1 MTF2 PKIB SEC24D CEP164 SETD2 KLHL18 RIOK3 FOXN2 KLHL28 TRIML2 RMND5A ZNF791 CNEP1R1 POLR3A FRYL ZNF267 MGST3 DMXL1 MIF USP53 ZNF24 FASTKD1 PIP5K1A CBLL1 APPBP2 PDE12 UFM1 NUP153 LLPH UTP14C CFAP20 ASAH1 ZNF518A RPS3A UFL1 CSNK1G1 UBR5 ZMYND11 RLIG1 PPARG MTPAP MTUS1 SMAD3 AKR1C3 HCCS SRFBP1 LCORL UPP1 ETV3 PPIF RASAL2 FAM216A SMAD5 CCDC82 UTP15 TIPARP EIF3D NKIRAS2 SLTM MAPK6 TOMM20 TTPAL TMF1 OSER1 PDCD10 SNRPA1 TNS4 PRDM2 ZNF518B DCAF10 SF3B3 PRELID3B SOCS2 NECAP1 FASTKD5 THUMPD3 MT-CO1 SAA1 ZNF776 TNFRSF10A PDE4B YRDC ZMYND8 RSF1 TUBA1B UQCC4 ABCC2 TPM4 THAP12 ZNF3 CHIC2 MOSPD1 FAM135A ANKIB1 H2AC6 TNRC6C THUMPD1 OSBPL2 ZC3H8 DHX33 ECD CERT1 TDP2 ZSWIM6 RYBP EAPP WTAP TRIM4 PRRC2C ATP2B1 PRPF18 UBR4 PSMD12 RPS6KB1 CDKN2AIP GOLGA4 FBXW7 PBK SOWAHC MRFAP1L1 MBIP SRP54 FBXO28 DTWD1 CCDC137 RBM26 TSC22D1 TM4SF20 SPCS3 MCM7 SMCR8 ZRANB2 NFXL1 ZNF140 BTAF1 ZNF383 GCC2 NFX1 GJC1 PHAX NGDN DHX57 ANXA1 SEC16A SMOX PCNX2 DDX55 WDR89 CDKL5 PEBP1 PYGO1 SHOC2 DCUN1D1 USP8 GNPNAT1 GZF1 SLIRP SRP72 STK4 ZBTB20 ATXN7L3B ETS1 ZNF770 ATF3 IGFBP7 TP53RK ANKRD40 ZNF638 CUL1 MGAT2 CXCL1 ARL8B CSTF3 OBI1 FEM1A STX3 USPL1 DDX19A BTG3 RC3H2 RIMOC1 FAM204A DKC1 ZFAND2A MINDY2 ZFYVE26 WNT7B COA7 TMEM132A BLTP3B VCAN PDCD11 BAZ2B CACUL1 EDC3 ETS2 IGFBP4 KITLG C11orf58 RIF1 MAGT1 PLD6 RAE1 SERPINB1 VCPIP1 CYB5R4 RPL12 ASCC3 ARFGAP3 CHD2 STX16 NNMT SBNO1 VAPB CHAMP1 FBXO38 CXCL3 PPFIA1 PEA15 ACAP2 GGNBP2 PHLDA1 ABHD13 PERP DSTYK TBP CAMSAP2 MIMS1 METTL2A BCL10 VPS37B ADIPOR2 GPCPD1 ZNF268 ARPC5L SPP1 ZNF644 UBE4A CELF1 SOCS4 SRPK2 ARL4A ZNF35 H1-0 MAP3K2 PINX1 IFI16 TP53BP2 SLC41A2 CRK ORMDL1 WDR43 ZUP1 UBE2V2 RABEP1 PGBD4 PHC3 ZNF260 TRA2A NAA15 TIMM23B CREB3 DOCK10 CCDC93 ARHGAP5 RPL13A COX10 SLC26A2 TOMM70 RALA CPEB4 RHOB THBS1 PMAIP1 INTS14 HELZ EFHD2 MBD1 PLIN2 E2F3 SS18L2 APOOL DDX1 TEX10 CWC25 RPS27 WDR33 ZNF317 ICE2 TOB1 FUS NKRF IL6R MED10 NOP58 PIGA RAB2A PPP1R15B SERPINE1 XBP1 TMEM167A CXCL5 CKS2 EPM2AIP1 TRMT6 RPP14 NFKB1 MGST1 THG1L THAP1 PYURF ZNF121 UFSP2 PIBF1 KDM3A MKLN1
Column: 41467_2021_25871_MOESM4_ESM.csv--gene
Caption: d. Interestingly, this cluster is also enriched in pro-inflammatory genes, such as CXCL1, CXCL5, CCL**2**  supplementary data 2

Paper: PMC8463713 (part 2 of 2)
